Paper: PMC9107513
Gene lists read by software from the paper's tables and supplementary files (Rummagene). Names were converted to human gene symbols, whatever the organism studied; row order is not kept.

Column: NIHMS1788181-supplement-SourceData_ExtendedData_Fig1.xlsx-Extended_Data_Fig_1-Extended_Data_Fig_1f
Genes (10): F2, F5, ATP5PF, F9, F8, F7, F12, F3, F10, F11
